Gene lists read by software from the paper's tables and supplementary files (Rummagene). Names were converted to human gene symbols, whatever the organism studied; row order is not kept.

Genes (98): APOE, CR1, SPI1, EPDR1, WNT3, APOC1, GBA1, MYO15A, ANKH, RASGEF1C, TNIP1, GRN, NCK2, FERMT2, IL34, MINDY2, ADAM17, COX7C, TSPAN14, TYROBP, LILRB2, SNX1, RHOH, PICALM, CLU, MME, CLNK, ZNF292, DOC2A, GAB2, EDAR, CTSH, SIGLEC11, MT-ND1, SPDYE3, IDUA, UMAD1, SH3RF3, PSEN2, BLNK, SORT1, TREM2, PLCG2, TPCN1, TMEM106B, BIN1, EED, SCARA3, ADAMTS1, HS3ST5, SORL1, PRKD3, MTHFD1L, KLF16, UNC5CL, WDR81, PTK2B, SPPL2A, CASS4, MAF, SHARPIN, SLC24A4, SLC2A4RG, SNCAIP, FOXF1, TSPOAP1, ANK3, CTSB, SEC61G, WDR12, OLR1, ABCA1, USP6NL, PRDM7, NECTIN2, HLA-DQA1, RALGPS2, ABCA7, TOMM40, EPHA1, BCKDK, SCIMP, APP, CD33, PLEKHA1, CD2AP, APH1B, PSEN1, RBCK1, MT-ND2, MS4A4A, ABI3, ICA1, TREML2, PRKN, INPP5D, JAZF1, ACE
Column: 41598_2022_20404_MOESM2_ESM.xlsx-seed-Unnamed_1
Caption: disease-gene associations, we considered the 29 Alzheimer’s disease associated genes collected by Ghiassian and coauthors**1**  Supplementary Table 1

Genes (498): HMGN1, CTTN, GMFB, MAPK8, DOK2, PTPN2, FCGR2C, ITGB3, CD3G, CASP3, LCP2, ATF2, BDKRB2, GJB1, MAPK13, RGS19, PTPRB, MAP2K2, EGR1, LMNB1, MAPK14, DNM2, PTPRO, PECAM1, AKT2, BCAR1, STAT5A, RACK1, KIT, SNCA, SLC9A1, PRKCA, MAPK4, SORBS1, SH2B1, CDKN1B, APBB1, CSF1R, LIN37, DLGAP4, NRGN, CXCR4, FLNB, GRB2, IL2RG, CFTR, MC1R, RELA, SH2D2A, GFPT1, VPS72, IFNAR1, LYN, PRKCB, NCK1, CAMK2D, DLG4, ATF1, PIK3CA, IL6ST, FOXO1, TSC2, PLD2, PTPRK, ITPKA, STAT6, PACSIN1, WIPF1, SIT1, CTNNA1, HSPB8, SP1, PRKACA, YWHAZ, CISH, SLAMF1, JAK1, SOCS1, CSNK1A1, INSR, VIM, PTPN7, GRIN2B, NCF1, CDK7, IRS1, DLG1, PHACTR2, ABL2, HCK, ETS2, MYB, SFN, BTK, RASA1, PRKCG, CTLA4, IL2RA, PLD1, CD19, RPS6KA3, APOL5, GFAP, GNAZ, EPHB2, RHOA, ARHGDIA, GRK2, DOK1, TLN1, CSNK2A2, SHANK3, TEC, CDK6, DLGAP1, IL3RA, CAMK2A, RAC1, PDGFRB, GABRG2, MARCKS, SHB, ASAP2, ARHGAP17, DOK4, FYB1, PPP1R14A, ABL1, ADRB2, HSP90AA1, SH2D1A, JUP, PDIA2, APH1A, SH3BP2, GSN, FES, EZR, ASGR2, GNA12, ERBB4, DLGAP2, PRLR, RPS6KA4, ETS1, APLP2, GRM1, FLT3, DLGAP3, RAPGEF1, MEP1B, ESR1, CTNNB1, CDKN1A, RPS6KB1, PXN, IQGAP1, PLCB1, MAPK10, AMPH, PALM2AKAP2, GJA1, ITSN1, CYTH1, FCGR2B, ITGB4, BMX, ARHGEF11, ADD1, NCKIPSD, PTK2, CEBPB, RPS6KB2, ACTN4, JAK3, SHC3, MAPK7, BRCA1, VAV1, NFATC4, FAS, EFS, SOS2, HRAS, KLF5, GHR, MAPKAPK5, ZFP36, TRPV4, SOCS7, SYNJ1, PTPN22, PLCG1, BRAF, YWHAB, ALK, RPS6KA1, PRKCZ, AKT1, MAPKAPK2, CALM1, LCK, WASL, MAPK9, ITGB1, CTNND2, SH3BP1, CDK4, MAPT, EEF2K, MSN, AR, VAV3, VCL, IL2RB, ADD3, GSK3A, TCF3, MARCKSL1, GAB3, PAM, NCSTN, PPARA, MAP4K1, SRF, GNA13, TAGLN, PLA2G4A, TYK2, TSC1, PRKACG, CDK2, NTRK1, XK, CTNND1, CSF2RB, NR3C1, LEPR, GSK3B, PRKCD, MEPE, PEA15, HSF1, PTPRC, GRIN2A, PKD1, INPPL1, VAV2, CREBBP, PAG1, ACTN1, PACSIN2, CDC42, GRAP2, EP300, CDK5, ATP2B4, NFE2L2, CBL, MET, SNX4, PDGFRA, DNM1, ITGB7, PTEN, FASLG, NCF4, ADRA2A, FOS, CASR, SHC2, HSPB1, MAPK3, SHANK2, PPP1CA, PRKCI, ACTA1, F3, BCL2, MDM4, PIK3R2, GAB1, IL4R, ETV1, MAPK11, TUB, STAT5B, CD247, PTGER4, CDK9, CYTH2, SYK, RAF1, BLK, CDH2, FLNA, STAT1, STAT2, YWHAE, PTPRJ, PTPN12, TXK, BSG, ERBB2, TFRC, MYH9, CREM, TRAT1, WEE1, JUN, NOS1, RB1, ELK1, ANXA1, PAK3, PACSIN3, DAB2, CDC25B, GABRB2, RET, LIFR, CANX, GABRB1, PLEK, CNP, MYOD1, GRIA1, ITGB2, ASB15, PDPK1, SMAD3, STAT3, SHC1, TH, FRS2, KDR, CRKL, PRKCQ, KRT8, PPP1R1B, ADAM15, FGFR1, CD22, CCR5, PTPN11, NF2, PSENEN, LAT, SORBS2, CDK16, CSK, LMNA, SLA, DOK3, RPS6KA5, IRS4, GRIA4, SH2D3C, PAK2, DUSP15, RRAD, LTK, FLT1, DAPP1, PRKACB, PIK3C2B, RIN3, CDK1, CD5, EVL, SH2B2, CBLB, GRB10, ADD2, CD28, PRKD1, IL1R1, PIK3R1, IRS2, NTRK2, MYLK, NHERF1, SNX9, TNK2, NEDD9, BCR, SOS1, CD3E, GRIN1, CASP8, CRK, LAT2, RPS6KA2, EPS8, YES1, UBB, HES1, UBC, MST1R, IL7R, RAP1GAP, TNNI3, EPHA2, CCND1, STMN1, CD79B, ELK3, MEF2C, GRAP, CASP9, CNTNAP1, PTPRF, CDC25A, TEK, JAK2, HAND1, PTPRG, PTPN6, AKT3, HLA-A, RRAS, HCLS1, CDH5, AXL, SYN1, MAPK12, FYN, CAV1, SPTAN1, EPOR, MAP2K1, ABI1, SNTA1, FGA, STMN2, SHANK1, IGF1R, BAD, CSF3R, GRIN2D, SRC, ITK, OPRD1, SOCS3, GRB7, ASAP1, PRKCH, SH3KBP1, AKAP5, TP53, CDH1, AFAP1, TIAM1, FGR, PTPN1, FER, SOCS2, WAS, CAMK2B, PIK3R3, PRKCE, PAK1, CD44, EGFR, PPP3CA, CDC25C, GNA15, CBLC, FCGR1A, ARHGEF7, MAPK1, CREB1, MATK, ZAP70, ARHGAP32, MAPK6, RHOU, RCAN1, ABCB1, CSNK2B, YWHAQ, CHAT, DOCK3, KRT18, CD79A, ERBB3, RGS16, CAMK2G, CHEK1, CSNK2A1, MUC1, SH2B3, EPB41L2, ACAP1, CEBPA, KHDRBS1, PIK3AP1, CCNB1
Column: 41598_2022_20404_MOESM2_ESM.xlsx-DIAMOnD_predictions-HGNC_symbol
Caption: disease-gene associations, we considered the 29 Alzheimer’s disease associated genes collected by Ghiassian and coauthors**1**  Supplementary Table 1

Genes (236): CBLC, FASLG, FCGR2B, MEPE, PIK3R1, GSN, IGF1R, APOL5, PTPN22, SH2B3, ALK, INSR, SH2D2A, EGFR, IL3RA, PTPN12, ERBB4, WAS, CTLA4, PRKD1, RIN3, PHACTR2, FCGR1A, GRB10, SOCS2, SIT1, SHC1, NTRK1, PLD2, IL2RB, SH3BP2, APH1A, MUC1, MAP4K1, ERBB3, DOK3, DLGAP3, CRKL, NCSTN, PLCG1, DOCK3, GAB1, DOK2, CTNNB1, TYK2, PRKCD, FCGR2C, DLG4, SH3KBP1, BCR, GHR, ITK, VAV1, PTPRF, PTPN2, CDH2, FGFR1, PTPRC, JAK3, SOCS1, DOK1, PTPN6, SLA, PAK1, FYB1, PDGFRB, KHDRBS1, ARHGAP17, DUSP15, CD22, YES1, KIT, DLGAP2, LCP2, IFNAR1, NCK1, DOK4, SLAMF1, TRAT1, SHANK3, PTPN1, SH2B1, GRAP2, RAPGEF1, CXCR4, PAG1, CASP3, PTPRG, CISH, GRAP, DAB2, PRKCZ, GRB2, STAT5A, PIK3R2, NTRK2, MAPK3, MET, PTPN11, FER, PDGFRA, CSF1R, PECAM1, STAT3, CSK, GRIN2B, ARHGAP32, SH2B2, RRAS, ASAP2, ABI1, BLK, EVL, RACK1, INPPL1, SHANK2, PALM2AKAP2, PTPRO, LAT2, GAB3, CAV1, JAK2, BSG, IRS1, JAK1, IL2RG, SHC3, DAPP1, CD79B, TEC, EPHB2, ABL1, ARHGEF7, SYK, NEDD9, ASAP1, IL7R, CSF2RB, CDH1, MAPK1, CD3E, PIK3R3, PTPRB, PXN, RHOU, PRLR, FLT3, SRC, SORBS2, SH2D3C, BTK, VAV3, AXL, TUB, STAT5B, HCK, LTK, PDPK1, CD19, LAT, FES, ADAM15, STAT1, SOS1, IL6ST, PTPRJ, RAC1, RET, IRS2, DLGAP1, PRKCE, SOCS3, MST1R, SORBS1, SHB, ITGB3, CBLB, PIK3C2B, GRB7, APBB1, PDIA2, IRS4, TNK2, LCK, RAF1, ERBB2, MATK, SHC2, FRS2, PSENEN, ATP2B4, AKT1, CD5, PTPRK, SOCS7, SH2D1A, CRK, FLT1, LIN37, VAV2, RASA1, CBL, CTNND2, CD247, CDH5, CD28, CD79A, EFS, ZAP70, PIK3CA, PRKCQ, JUP, PIK3AP1, TEK, RGS16, PAK2, IL4R, CTNND1, PTK2, BMX, LEPR, UBC, CSF3R, PRKCA, CTTN, SOS2, ABL2, EPOR, LYN, FYN, DLGAP4, NCKIPSD, FGR, BCAR1, EPHA2, KDR
Column: 41598_2022_20404_MOESM2_ESM.xlsx-selection-HGNC_symbol
Caption: disease-gene associations, we considered the 29 Alzheimer’s disease associated genes collected by Ghiassian and coauthors**1**  Supplementary Table 1

Genes (14): CSF3R, CBL, DOK3, PTPN6, WAS, AKT1, TNK2, STAT5B, PRKCD, TYK2, INPPL1, STAT5A, STAT3, HCK
Column: 41598_2022_Article_20404.nxml--Gene_symbol
Caption: Starting from the known AD-associated genes (seed proteins), DIAMOnD algorithm allowed to predict 2**3**  AD gene signatureAKT1CBLCSF3RDOK3HCKINPPL1PRKCDPTPN6STAT3STAT5ASTAT5BTNK2TYK2WAS

Genes (1897): DYNLT2B, RPL30, TMSB10, AK2, CEPT1, TMEM120A, TNFRSF1A, ISY1, MLKL, RPAP3, TRIM25, GHDC, CCND3, PPM1M, ESD, FRAT2, UBL5, BNIP3, S100A8, ATP6V0A1, FUNDC1, TOM1L2, STN1, TMEM184B, FSCN1, ATP5F1D, DPY30, CASP1, CASZ1, PRIM1, THUMPD1, TMEM131L, LILRA6, POLR2A, RFESD, CCDC146, MAPK7, VBP1, DVL3, RPS7, SSBP1, E2F3, PIGT, SLC9A1, TUBGCP6, ITGAL, SLC35H1, PGK1, ACTN1, CCDC59, SLC35A1, NUDT3, RDH14, CCDC14, CDC5L, HIVEP1, BIN3, PAF1, RBM17, BCL2, KCTD12, TMEM97, SF3B6, TRIM26, VCAN, TALDO1, TAF12, INTS12, PIAS4, CBL, CEACAM3, RNF14, SOD1, SCO2, HIGD1A, CHRNA10, SNX4, SLC7A7, ANKMY2, NOTCH2, ICAM3, RGS19, ADPGK, TBXAS1, KPNA4, MAST3, RPL36AL, TENT5A, ZNF319, IRF2BP2, COMMD10, IER3, CARD9, UQCRQ, KMT5B, TMEM126A, FCN1, ZFHX3, PRDX1, TYW2, CCDC25, DNAJB11, AIF1, CSRNP1, PLCH2, NSRP1, SUB1, HSPA1A, CYFIP1, PTPN1, MTMR4, TSPAN32, SMARCC2, ANXA11, GPR183, UBC, CD163, ERGIC1, TMEM91, COXFA4, TMC6, RABEP1, MRPL32, SNRNP40, FCSK, TSPOAP1, TK2, PDCD4, CD160, CCNI, FES, C1GALT1C1, SNRPA1, GTF3C1, DPM1, UCHL3, MMP25, FLOT1, RPL11, GPR65, DPP9, PARK7, PAK1IP1, U2SURP, PRKD2, NLRX1, TAGAP, SYT11, DYNC1H1, FAM156A, TCEAL4, TERF2IP, FLOT2, MRPL21, NOTCH1, CCDC97, RPA2, ZNF280D, ARHGAP9, PDCD10, MAGOH, COMMD3, LPAR1, MRTFA, TOP3A, PLEKHM1, SLX4, ATP5MK, COX17, SRGN, SPTLC2, VPS29, ZNF540, NEMF, SLC26A6, STK4, TOP3B, ANKMY1, DPEP2, PRICKLE4, CBX3, STIM1, NGDN, RPS29, EML4, HSPE1, CUX1, BRPF1, NOL6, MTMR3, STAB1, ZNF613, UBE2T, PSME1, RERE, PILRA, LPAR2, SLC25A26, ALG5, VIM, KCTD13, SPSB3, CDC42SE1, PPIL3, AOAH, ZC3H3, BCKDK, WDR37, SF3B4, PCBP1, SLC15A4, CSF1R, PSD4, MRPL35, PYGB, IBTK, PSMA4, B3GLCT, DEK, GLOD4, EMG1, GTF2H5, VPREB3, GPATCH4, LSM8, REM2, MPHOSPH10, LMF2, SLC37A4, EBNA1BP2, HNRNPL, DCTN1, GPBP1, LZTR1, TMEM126B, HEMK2, CHFR, HIBCH, SRSF6, GMEB2, MNT, MRPL50, RPL31, FPR1, METTL5, SETDB1, RPS3A, DNAJC10, RPS24, RAMAC, EXOSC1, DENND11, SERINC3, CETN3, MAFG, SNRPF, SEC11C, SIGLEC9, FABP5, RSRC1, SUPT6H, MRPL3, ATP5PO, MED7, ZYG11B, NKAP, FXR1, ZNF350, ZNF26, TBC1D3B, ETFA, CCDC77, GEMIN6, PEPD, PXK, RPS6KA5, TAF1C, OSBPL1A, ULK1, YEATS4, CCDC90B, NAGPA, ZC3H12A, TRPC4AP, TAF1, TSPAN13, DNAJC9, RAB6A, ZNF35, GMIP, PPP1R2, GHRL, TRAPPC2L, DHX29, CKS2, SEC61A1, CRBN, NUP88, DENR, THAP1, SNRK, DCUN1D1, BNIP1, MYO18A, TNNC2, NGRN, CUTC, DBI, ASPRV1, RBCK1, S100A10, FAM3A, UFC1, DTX2, SEC11A, FAM131A, LZIC, USO1, SLC5A6, BOLA3, MRPL54, VAMP8, LRPAP1, WDFY3, NMD3, MKNK1, TPRKB, PISD, CFLAR, CAMTA2, DNAJC15, NBPF20, PPP2R5C, ALDH3B1, COX6A1, RPL24, COIL, LASP1, CDV3, TUBA1B, GRPEL2, MOV10, STK11IP, MTERF3, TTYH3, SKIC8, PILRB, SWAP70, GGPS1, WASHC1, EML3, LYAR, CAPN15, TNFSF10, CLK2, AKR1D1, ATXN2L, XKR8, MUS81, ZNF256, FBXO46, DHX16, ABTB1, ID3, PABPN1, ARPC2, RARS1, ATG4A, ACTR10, G6PC3, RNF24, VRK1, RIPOR1, TOMM7, SRPRB, CELF2, METAP2, KLF2, ATPAF1, MED15, NSMCE2, MYO9B, NDE1, FOXO1, HELZ, ADSL, PBX3, VPS16, SPEN, RPL10A, ELF4, USP3, DRC9, MTHFS, CLCN7, ZNF622, H2BC21, SEC61G, PANX2, OSGEPL1, PPIE, HELZ2, STX7, CTNS, ZNF692, TSPAN14, LEPROT, RWDD3, KIF21B, RTL8A, CNNM3, TMEM59, MYH9, RELB, PGLS, PDS5A, ARFGAP1, ZFP37, CCNH, STXBP2, KIR2DL4, CERS2, VPS36, CD3G, GAK, PADI4, PIK3CD, CHMP5, UNKL, ZNHIT3, GNL3, CCT8, RYBP, ATXN2, NDUFAF2, TRMT10C, MRPL53, FZD2, MRPL47, TAF6L, NISCH, USP16, PNRC2, AGGF1, NAA35, PAQR4, MRPS21, CNDP2, RAB11A, MRPS35, RIPK3, VPS37B, ZDHHC7, DEF6, RPL27, KLHL21, FRG1, MGAT4A, EIF4A2, MYNN, LPP, RAP1B, MICU2, RPS6KA4, MEGF9, EHD1, RAN, TBC1D15, USP32, GATAD2A, EXOSC7, PDHB, TRIM52, SGSM2, TUBA4A, CRISPLD2, PTOV1, NET1, ARHGAP4, WBP2, SRP54, WDR91, SBF1, MICAL1, SELENON, SPATA2L, SERTAD1, RAD21, CDC42EP4, CFP, BLCAP, TBCA, UBA7, ARHGAP33, MZF1, NDUFB2, LSM14A, IDO1, MXD3, APEX1, HDHD2, TM9SF3, MATR3, TFB2M, RBM5, PTCD1, EED, STK36, ACTR6, RPS12, SRP14, SENP6, BRI3, MTIF3, PGAP6, MRPS9, SPNS1, CREB5, WWC3, FASTK, BLM, SMARCE1, MRPS23, SETX, SETMAR, MRPL22, ZMYND11, WDR12, MBOAT1, TPCN2, SLX1B, CR1, PRRC2A, DKC1, GLRX, LSM7, VAMP7, PRR14, CD1D, CORO7, CLEC16A, GALK1, TLR5, TLK1, IAH1, HDDC2, INPP4B, ZBTB43, CHCHD7, STX8, PSMC1, PHF1, ETFRF1, RASA2, POMP, AP1S1, SCFD1, ACAD8, ZNF480, PIGF, FANCG, BABAM2, DIDO1, CENPN, AVIL, TRIM38, ZNF439, ZNFX1, MCEE, RRP12, NSUN5, KCNG1, MRPS14, DPH3, WASHC3, ENOPH1, AURKAIP1, ARV1, AP2A2, CYTH1, KTN1, BEST1, ANKRD13D, TTLL3, LCOR, TNPO2, RPS17, PTAFR, DCAF5, PSMB7, NDUFB5, GAA, TRAF3IP3, RAD9A, SLX1A, CBX4, RBX1, MTF1, ZNF385A, CHCHD4, POLR2B, ARPC3, POLR3GL, TBC1D2B, NDST2, RASSF1, COX7A2, SORL1, ZNF146, ZNF341, HSPA6, CTDSP1, CAMK2G, ZNF30, TNS3, RFC4, ABHD16A, PTPRE, RWDD1, RIDA, CEBPZ, ZNF32, RPL5, ZCCHC7, ALOX5, POLRMT, MTIF2, YIPF6, NUP133, GNB4, RIC8A, TBC1D10C, ZNF559, GTF2H4, HNMT, PPFIA1, ATP6V0B, PHACTR2, CWC27, NR1H2, ZDHHC12, TMEM70, CMTM2, CASP4, ENY2, RWDD4, STAT6, PWP1, UFM1, RASGRP2, ACTR1A, PRKAG1, PDCD5, APBA3, NCF4, MOCS2, THYN1, FCER1A, ZNF189, PSMC3, DENND3, COMMD6, BTBD10, RHOT2, SF3B5, ZNF598, SNTB2, VPS33B, KAT6A, FCGRT, ARID3A, LRCH4, LSM1, ADAP1, SUGT1, LCP2, TAP1, RPS6, YJU2B, NIF3L1, SLC38A1, ACAT2, PGGHG, RPS14, ZFAND2B, CCDC17, ROCK1, TIRAP, ANKRD12, SRP19, MRFAP1L1, AHCYL1, PSMA3, CHMP4A, TMEM14C, SCO1, SPA17, TMEM175, PFDN5, PPIH, MGAM, ERH, RPL39, FNTB, LTBR, TMEM60, RPS27A, DIP2B, EIF2A, ATG7, PSMA6, RIT1, MAPK8IP3, PSMD6, DPP3, TLR8, GDI1, TMED10, CST3, TM9SF4, KIF2A, NDUFS4, FOXJ2, GAS7, RNF166, TAF7, XYLT2, RAPGEFL1, SNX2, SELENOS, EEF1A1, OPLAH, CRIPT, NAP1L1, ATP6V1E1, WAS, PFKFB4, AKNA, MAN2C1, EGLN2, MRPL1, SNX27, EIF3I, ZNF770, RPS27L, F5, LYN, PCNX3, ACAT1, AGAP3, CKS1B, DMWD, ZNF562, ZNF136, ICMT, CREBBP, H3-3B, PLPPR2, ATG2A, TMEM115, ARHGAP27, ZNF426, TAF5, TNFRSF17, ZW10, PLA2G4B, REXO1, CYTH4, DNAJA1, WRAP73, ZNF20, NDC80, DRC2, ZNF615, H3C10, TCN2, GATAD2B, IRAK1, SLC35C1, ORC3, ATP6V0E1, PTPN4, SLC16A5, UTP14A, E4F1, TP53I11, DCUN1D5, MFN2, PIGP, CLN3, MCTS1, SUCLG1, ZNF101, DLG4, PITPNM1, KATNB1, NDUFB6, SELENOK, RRBP1, TIMP2, UFSP2, PPP1R18, MRPL11, SEMA4D, ANKS1A, UBE2E1, AP1G2, FGD3, IDH3G, RPL32, NFKB1, TYW3, WDR75, F12, PNPLA2, MRPL40, RABL3, UPP1, SKIC2, TTC19, LAMP1, ILF2, LYRM2, MAPKAPK5, TOM1, LILRB4, PRPF3, ATAD1, AGPS, CFDP1, ZNF281, OSM, EIF4B, GPR108, CPT1B, MED28, HYLS1, SAFB2, IFT74, NXF1, STAT3, SIPA1, UNC93B1, TTC17, SMARCA5, DELE1, SNRPD2, SNAPC4, HLA-DOB, ZZEF1, DCTN6, UBA1, EIF4G3, CD52, COPS5, MTCP1, NSFL1C, MRPL45, SNRNP70, LARP7, STK35, SLC26A8, SIRT7, RPL3, MOB3A, LAMTOR3, ACADM, OSGIN1, TOP2B, SF1, MRPS18C, VPS8, COX7B, OSBPL7, PLCB2, FGL2, TPK1, ACOT13, CCNK, MTX2, POLB, ACSS2, VPS52, CIDEB, MMS19, ATP5MG, TTC16, UBE3A, IQSEC1, SFXN5, MKNK2, PPCS, IRF9, MVP, MRPL46, HK3, ITGB2, TESK1, ITGA5, PPHLN1, ATP6AP1, THOC3, CDC50A, CCNB1IP1, TSPAN3, OPRL1, CEP63, SULT1A1, SNRPB2, MTMR14, RPS27, ZNF324, NLRC5, GDI2, ZCCHC9, NUP107, HPRT1, OPTN, CALM2, POLR3C, RHOG, COQ5, CSE1L, TRIM27, RGS14, TTC1, VPS18, ANAPC10, FGR, KLF6, RCN3, WDR1, HFE, PCM1, SELL, SS18L2, AGTRAP, DDX1, ZNF500, ZMAT2, MAU2, SUGP2, SRBD1, TIMM23, REC8, DENND1C, HLA-B, RPL23, RPL7, RPS25, KLHDC8B, TRAT1, TRABD, CEP350, DHX34, MRPL15, SLC39A1, PATL1, CD72, TPST1, UNC13D, ANXA1, VAMP1, RBM10, NUDT22, ZNF23, TMBIM4, GIMAP7, SIGLEC5, SLC2A3, CPQ, COMMD8, SMARCD3, GNS, SBNO2, KIAA0513, IFNGR2, TATDN1, UTP6, LSM3, PPIL1, SSB, MRPL20, RBM33, BCORL1, MAP3K11, SSH3, GDPD3, TMEM205, RNF213, VDAC3, CACNA1E, NAGK, SDAD1, PPP2R3C, OTUB1, RPS13, PDCL3, RPS18, CD3D, CEBPB, BUB3, LEPROTL1, HACL1, ABR, HSP90AA1, PCSK7, ITGAM, C2CD5, STX4, DLD, MRPL17, TOMM20, BRSK1, IL10RB, MANF, NUCB2, POFUT2, CIAO2A, CWF19L2, GMPPA, DNAH1, LILRB1, PFDN1, TIMP1, ARHGAP45, RPS20, CBX6, ZNF830, BAX, RTCA, INPPL1, TMEM121B, TAX1BP1, DDX23, MYO1G, SLC44A2, UTP11, CHMP1A, DEDD2, TBKBP1, ARHGEF2, ZDHHC8, SULT1A3, LRRC14, ZNF282, CTNNA1, PLRG1, PRSS53, KANSL1, HSPA1B, ARID4B, MRPL48, ATXN7L3, SNRPG, RCAN1, MIX23, ATP5PF, NDUFA1, RCN2, TBC1D2, VPS37C, MED12, BRCC3, ABCA7, PRKCZ, MRPL13, KIFC2, IMPA1, CCDC34, POR, SLC27A1, INTS1, SS18, STK40, MRPL39, SLC15A3, TRPT1, RPL12, TMEM9B, HYCC2, CANX, RPL35A, TBC1D20, CSF3R, CCDC149, MYBPC3, DTWD1, TMEM63A, WDR33, METTL17, ATP6V1D, ASGR1, MPDU1, FHOD1, DGKQ, CCDC12, FERMT3, HAUS1, SNURF, NPC1, TCF25, ALKBH3, H2AZ1, MAN2A2, AKAP17A, ZNF384, HLA-F, BCCIP, DGKD, METRNL, RPL34, SRP9, TXNDC12, SLC16A12, TPP1, ZNF148, ING3, TTF1, ZNG1E, PLAC8, PPTC7, EAF2, UGDH, KPNA6, NCK1, RUSC1, PRPF18, COPS7A, ZNF700, SET, BEX4, ATP6V1F, ZNF787, PGS1, FOXO3, CDK5R1, RPS10, NIFK, EXOSC3, CD79B, TMUB1, PARP10, RPA3, PTPN2, STK10, PGD, RPL41, APLP2, SLC6A6, HSBP1, ATP5PB, RPL35, ITPR3, MAD2L1, BTF3, COASY, LTB4R, ANPEP, NUDT2, MRPL24, MARK2, SQSTM1, STAMBPL1, SH2D1A, RFNG, RPL22, APIP, IMPDH1, SLCO3A1, S100A12, COX19, GZMA, ATP5ME, PARVG, RBM6, NUP37, TLR2, SRRT, DISC1, RRP15, EXOSC9, ZNF746, F8A1, GAPDH, MRPS28, ARF1, VPS13B, ECHDC1, GPR132, MUSTN1, GMFG, PHF14, ZUP1, AKR1C3, AMT, UPF3B, NDUFS5, THOC7, GOLGA5, IRF7, NPC2, MRPS33, DYSF, OSCAR, DEF8, ATG3, RPL26L1, XAB2, BOP1, CELA1, ASB6, NOL12, CYP4F3, LDHB, SETD1B, SELPLG, ADAR, UPF2, CDC26, ASB3, DAGLB, ST6GALNAC2, CD58, ECHDC3, SSH2, SETDB2, DNAJC8, COMMD1, PSAP, SNRPN, EBAG9, MRPL58, NDUFA8, VSIG8, COPG1, SLC11A1, MPHOSPH9, PPM1F, TYK2, APBB3, SRSF1, DBN1, GTF3C2, DNAJA2, KLRB1, NDUFS3, TAF9, TNK2, DNM1L, NICN1, FASTKD2, ACIN1, ST13, COLGALT1, COPA, SLC25A36, HEXD, SULT1A4, LAMP2, ADCY4, RAC2, TNFAIP8, CHKB, FBXL15, USP34, HDAC2, CWC25, PUM3, TTC27, KIAA2013, RXRA, IKBKG, CTSS, PPP1R3E, NTAN1, PIGC, RPL26, WBP4, CUEDC1, BICD2, THOC1, ANKRA2, RNF44, SLC30A9, ATXN7L2, UQCRH, COX7C, PPP1R10, TCEAL8, DIMT1, RBM23, ZNF22, SPATA13, MGAT1, ZC3H15, CLNS1A, FLII, ALDH2, PLXNB2, CMTM3, NADSYN1, SLC24A4, PUS3, WDFY2, DNAJC7, HERPUD1, AP3S1, GTF2B, GLRX3, POLE4, GTF2E2, NFU1, RABGGTB, NAP1L4, KIF1B, AKAP13, ITPK1, DYRK4, IDS, TM9SF1, MTA1, RPL9, CSAD, PIM3, PSMC2, COX4I1, WDR81, SUCLA2, RALA, MRPS31, API5, FKTN, NCSTN, NDUFA9, EP300, EIF3D, CLEC4D, DARS1, UPRT, CAPN3, CSNK1G2, ELOC, GNAI2, CHD2, VCL, RAB24, EIF4G1, PIGS, MRPL42, TBCE, SMC3, GRN, RRM1, PSMD4, ZSWIM8, SETD3, LLGL1, GPR18, PMPCB, PDXK, EEF1E1, BANP, DDIT4, ZSCAN16, KIF13B, SLC22A4, NKIRAS1, HGS, HMGCS1, SLC12A9, KCNMB1, PLEKHG3, MAP4K2, NFAT5, ARHGAP1, POU2F1, CMAS, ZNF646, ZBTB20, POLG, RASGRP3, NACA, ATP5MF, NME7, APEX2, ANKRD49, GTF2F2, DMAC2L, ZFYVE26, SLC75A1, ASNSD1, ZMYND15, PSMA5, TMCO6, TPT1, COX6C, DPP8, NOL11, CD93, PLCG2, AK3, SERPINA1, TSLIG3C, RPS6KA1, BTLA, SLC16A3, ARID3B, ERGIC2, GLB1, FKBP3, PSIP1, PSMD14, TXNDC9, EMILIN2, FAM107B, UQCRC2, ENO1, MAP4K5, CLEC4A, GLA, CALML4, APBB1IP, RHBDD2, ABCE1, SYF2, NSMCE1, KATNIP, CRYZ, MRPL33, DRG1, RBM34, TRAPPC4, TYROBP, POLR1E, ASL, ITGAX, GABBR1, SMG5, ARAP1, TAPBP, TSEN34, TXNDC17, OSBPL5, HLA-A, SCAP, ERCC5, CD300A, PDCD2, GLYR1, BZW2, EXTL3, TKT, WWP1, SUMO2, FAM53B, IDUA, MTREX, CSNK1D, PRPS1, KLHDC3, EEF1D, P4HB, IGBP1, CKLF, ATP5F1C, AGTPBP1, CBX7, AKR1C4, PCMTD1, ODAD4, LRRCC1, RNH1, MED6, USP11, DGAT1, RNF170, SAR1B, IKBKB, SPHK2, DNAAF10, SLC45A4, RAP1GAP2, EWSR1, GGA3, COX5B, KRCC1, MRPS17, DNAJC5, MRPL51, CD226, ATP5PD, COMTD1, FMNL1, CASP3, RAB40C, ZCCHC17, SUOX, ZFAND6, FBXO8, ZBTB40, TBK1, LRR1, MYO1F, PPBP, LY96, SLU7, GATD1, RHBDF2, MRPL18, ELL, RNF31, PSMC6, TRIAP1, REXO2, ACO1, TMCO1, SELENOO, MIGA2, ZNF451, PAM16, G6PD, NLRP1, ADA2, DDX47, BUD31, LILRA2, NUDT9, DUSP1, SLC35B2, LILRB3, MACROH2A1, NDUFB3, DAPK2, MSH6, HSPD1, PI4KB, NFKBIA, P2RX7, DOCK2, ZBTB16, UGGT1, PGLYRP1, NUCB1, UNC50, IWS1, CKAP4, DYNLT1, PIAS1, SCRIB, PRKCD, MRPL27, PSMB1, MFNG, UBE2V2, ZNF524, DUSP18, CCDC15, PLAUR, TIPRL, DOK3, PSME3, CNPY2, ABCA2, WHR1, D2HGDH, TUBGCP2, DDX50, DUSP8, USP1, KIAA0319L, RPS4X, SLC38A10, MST1, DDHD2, FRAT1, PHF12, EDEM2, RBM42, PPA1, SLMAP, HSPA8, COPS4, SLC27A3, PDIK1L, RAB37, KMT2E, PPP1R14B, MYB, COPS8, LSS, SPAG7, SH3BGRL3, SVIL, IL17RA, NSA2, PLIN3, DDX10, MRPL36, RIOK2, LAMTOR5, ZNF586, CDK5RAP3, CCDC91, NAE1, RGS10, VPS39, EDC4, TMEM88, AXIN1, ATP5IF1, MAPK14, KATNA1, AP3D1, TSLIG1, AP1M1, GRSF1, PIK3R1, CTRL, COPS3, FICD, EFHD2, ZNF142, MLLT6, SLC9A8, PNPLA6, NME1, PSMB6, LYPLAL1, EIF3M, MBD6, TMUB2, COA3, STRN4, LRP3, RXRB, EVI2A, PAQR6, UBR4, REEP5, OMA1, PRDX4, NT5C2, TNFRSF14, INSIG2, CYBA, FGFR1OP2, UQCRB, NME1-NME2, ZNF467, SMAP2, XPO6, DPCD, TMA7, SARNP, STX16, PSTPIP1, DNASE1L1, SURF4, GTF2A2, CWC15, UPF1, HINT1, ATG16L2, B2M, TXN, PI4KA, LXN, RGL2, CCT2, CLPX, PTBP1, SNAI3, PLIN4, CDAN1, PKIA, FBL, TRERF1, BNIPL, ARMCX6, CKAP5, CPEB4, LRP1, ACVR1B, FAM133B, SIN3B, NDUFV2, AFF1, STAP1, TCIRG1, STK25, PSMG1, ADAM8, P2RY10, PCNX1, ELP2, ZNF17, RNF7, GPR137, CPSF1, WDR6, ANKFY1, HCLS1, TRIM56, HCK, GAB2, NBEAL2, HAT1, INTS3, MED10, TM2D3, RAB11FIP1, ZBED5, ADAM15, MITD1, TNPO1, RAB21, SP1, PSMD10, TICAM1, CLC, NOL7, PNPLA8, PTPN6, BTG3, ZNF816, NLRP12, MAP4K4, NOL8, HSPH1, MLX, EPN1, ING2, SHISA5, NEDD8, EIF3E, ELMO2, EPG5, PLOD3, HMGB2, METAP1, AKT1, IGF2R, DYNLT3, MPC2, MCM7, SRF, ANAPC13, AGER, MTCH1, RDH5, ABHD4, TMEM181, RPL6, ENSA, PLOD1, UNC119, PPWD1, ZC3H4, HSPA4, FASN, CLDN15, ZBTB14, CANT1, CETN2, TMEM156, STAT5B, TRIM21, STAT2, ALG13, AP1B1, SH3BP5L, ATP6V1G1, MRPS7, OBI1, MDH1, PHKA2, FCER2, MYL6, GNL2, PCMT1, MIA2, GNPAT, SLC35B3, TRIP4, SRRM2, ZNF302, LOC400499, BEX2, ACADVL, UBALD2, STAT5A, RNF20, TTC31, CLDN9, MCTP2, SLC9D1, ACTL6A, MYD88, MRPL14, TBC1D3G, RPAIN, CD14, DPH5, HMGN1, ZWILCH, RPS21, RAD51C, HSDL1, ISCA2, SHKBP1, GPER1, ZNF823, EXOC7, HSPA14, FBXL6, CFL1, OCIAD2, BLOC1S5, HSPA1L, NSMCE4A, RTL8C, RECQL, EXOSC8, CNBP, NCKAP5L, CEBPD, GORASP1, LRWD1, ACTN4, PPIG, HNRNPC, FNBP1, SEMA4A, SYTL3, RPP40, PEX2, ELMOD2, PARP4, AKAP7, NRBP2, CEBPG, PTPRO, TRIM11, CLCN6, KIAA1143, ATG4C, MRPS22, SEMA4B, RBM7, TRIM41, ANKRD11, RPL17, AHSA1, PTRH2, ATP2A2, JUND, TBCD, PRMT1, RPL4, LATS2, MYADM, BSDC1, CYLD, SLC26A11, PARL, UVSSA, TLN1, ADAM19, ZNF701, NSD1, FAM53C, RPL21, C1QBP, TCL1A, ITGB7, BEX5, PSMA2, CTDNEP1, PRPF38A, ARHGAP11A, DHFR2, NPEPL1, LSM5, CISD1, EEF1B2, LTV1, GBA1, BCL7C, PRRC2C, TVP23B, EIF2B4, SEC24C, DICER1, RSL1D1, GIGYF2, CALCOCO1
Column: 41598_2022_20404_MOESM3_ESM.xlsx-attribute-Unnamed_0
Caption: Firstly, SWIMmeR identified **2**  Supplementary Table 2

Genes (525): RIC8A, MYO9B, JUND, TIMP1, TBC1D3B, GAPDH, EXOC7, ZC3H3, TOM1, H2BC21, SLX4, CSF1R, ABHD4, COASY, WDR1, APBB3, NDE1, IMPDH1, HGS, IKBKG, IL17RA, GPR108, TCIRG1, NLRP12, RBM10, GATAD2B, ABTB1, TRIM41, PI4KA, TRPC4AP, INTS1, SEMA4D, USP32, DPP3, ITGA5, GTF2H4, SBF1, RBM42, VPS13B, RYBP, NPEPL1, FMNL1, DEF6, SETDB1, RBCK1, AHCYL1, CYBA, FAM53B, PPP1R18, SQSTM1, MIGA2, CNNM3, DDHD2, AKAP13, TUBA1B, MED15, UNKL, OSCAR, PLXNB2, TMEM115, ITGAL, ITGAM, BCL7C, AP1M1, SETD1B, TP53I11, PTOV1, AGER, DPP8, RXRB, AKR1D1, MRTFA, PRKCD, CSNK1D, DDX23, DTX2, PSAP, TUBA4A, COPA, CKAP4, ZNF692, ARF1, RDH5, DISC1, UBALD2, CHKB, PATL1, CBL, VCL, ATXN7L3, NCF4, CFP, ARID3B, INPPL1, UVSSA, HK3, EIF3I, PPM1M, CYTH4, ZNF282, TAPBP, UGGT1, WHR1, APEX1, FERMT3, CKAP5, GMIP, RAPGEFL1, RIPOR1, CCDC97, ARHGAP33, DPP9, SF3B4, CMTM3, ACTN4, PIAS4, GNAI2, PTAFR, INTS3, GLYR1, TNFRSF1A, MTMR3, ABHD16A, EIF4G3, PSME1, IRAK1, CDK5RAP3, ZNF324, ANKRD13D, SLC35C1, STAT6, LCP2, FRAT1, KIAA2013, ATP6AP1, MAST3, NAP1L4, STRN4, SLC39A1, REC8, STX4, FSCN1, CFL1, TIMP2, FBXO46, RNH1, SRF, RIPK3, CSF3R, RERE, OPTN, SELENON, IQSEC1, TM9SF1, DUSP18, GLB1, MIA2, PIGT, GPR137, HLA-B, GABBR1, CREBBP, TNK2, FLOT2, PIGS, LPP, STK11IP, MYBPC3, XPO6, NR1H2, TRIM38, STIM1, OTUB1, ZSWIM8, TRIM11, GRN, NLRP1, MPDU1, PGLS, RHOG, CLEC16A, MGAT1, IGF2R, WRAP73, PRR14, ATXN2, DENND3, ULK1, CSRNP1, SLC16A5, TMUB2, SLC5A6, LEPROT, SAFB2, SLC27A3, KATNB1, F8A1, POR, WWC3, FLOT1, RRBP1, ARHGAP45, ATP6V1F, RHBDD2, HNRNPL, PLIN3, SEMA4B, LPAR2, PCBP1, SMAP2, PAF1, MAP3K11, PARP10, PADI4, ALDH3B1, TRIM21, CCNI, ZNFX1, AKNA, NUCB1, TALDO1, TIRAP, FLII, CUX1, AP1G2, GMEB2, GNS, ICAM3, RFNG, UPF1, GTF3C2, TNPO2, HLA-A, NFAT5, SURF4, TLN1, TBCD, TMEM175, DENND1C, GAK, PYGB, ITPK1, MNT, KANSL1, TPP1, WAS, SEMA4A, STK40, PPBP, TM9SF4, DOCK2, CBX6, MVP, PLOD1, RNF31, ENO1, CHMP1A, APEX2, GBA1, RHBDF2, SLCO3A1, SCRIB, SIGLEC5, BCKDK, ACO1, EPN1, COLGALT1, OPRL1, SULT1A4, POU2F1, GORASP1, ACTN1, G6PD, ACIN1, KIAA0513, SLX1A, SP1, LLGL1, NLRX1, RTL8C, DOK3, TBXAS1, NDST2, ADAM15, LRWD1, GLA, GHDC, UNC93B1, DYNC1H1, PPTC7, WBP2, PSD4, ACSS2, LMF2, MARK2, CTNS, PLEKHM1, RAB37, KCTD13, ELF4, VPS37C, TUBGCP2, KAT6A, MAP4K4, COPG1, EXTL3, PGAP6, ARHGAP1, TMEM91, VPS52, CERS2, HCLS1, CFLAR, CORO7, SF1, KMT2E, ARHGAP9, IRF9, ZNF385A, STAT5B, TTLL3, PITPNM1, GGA3, MKNK2, SERPINA1, ARHGEF2, CCND3, TRIM26, PPP1R14B, TMEM184B, TICAM1, FOXO3, HSPA1A, NFKBIA, MYH9, P2RX7, LILRB3, CLK2, BABAM2, ZNF646, CTDSP1, GAA, SEC24C, ANXA11, RAC2, TTYH3, SCAP, ACTR1A, PCNX1, SLC38A10, NXF1, ATP5F1D, PRRC2A, RAB40C, SSH2, NFKB1, XAB2, ATG2A, ANPEP, NBEAL2, VPS18, EFHD2, NCKAP5L, PARVG, UBR4, CUEDC1, HELZ2, MTF1, SHISA5, RAP1GAP2, STAT5A, PIK3CD, CALCOCO1, UBA7, PLPPR2, NISCH, CRISPLD2, ZBTB40, ADA2, DYSF, SIN3B, MICAL1, MOB3A, SLC9A1, CTDNEP1, APBB1IP, SULT1A3, DHX34, CAPN15, SEC61A1, PI4KB, MAP4K2, FHOD1, CDC42EP4, SLC15A3, LAMP1, SPSB3, SKIC2, BANP, KPNA6, SELL, USP11, ZNF319, MYO1F, PRKD2, CCDC149, ATP6V0A1, PNPLA6, ZC3H4, RNF24, SIPA1, MFN2, UNC13D, FOXJ2, MYO18A, RPS6KA1, EIF4G1, CLDN9, MTMR14, ACADVL, WDR81, EP300, GAS7, BIN3, YIPF6, KIF21B, STK10, GMPPA, SERTAD1, AGTRAP, HELZ, FAM3A, BICD2, SNTB2, ARID3A, PILRA, FCGRT, SORL1, SBNO2, BSDC1, PLAC8, GPR132, DNAJC5, VPS8, VPS39, EML3, EGLN2, DHX16, SNRPN, DVL3, CASZ1, SH3BGRL3, MBD6, PNPLA2, STAT3, SMARCC2, RRP12, DAPK2, ADAR, DCTN1, GDPD3, IDH3G, VIM, GATAD2A, LRCH4, PHF1, KLF2, CANT1, MYADM, MOV10, TBC1D20, RNF14, NBPF20, RBM23, PGD, SRRM2, ADAM8, APBA3, RNF44, MYO1G, TMEM131L, PPP1R10, GALK1, AKT1, REXO1, PTPN6, TOP3A, VPS37B, CCNK, SHKBP1, PGGHG, PLCB2, SLC44A2, EHD1, APLP2, CD14, ZYG11B, SPATA2L, ELMO2, UBA1, C1QBP, ATG16L2, RELB, STXBP2, PHKA2, POLR2A, TYK2, TMEM63A, CLN3, RXRA, ITGB2, SUPT6H, SH3BP5L, PCNX3, FASN, HCK, FAM53C, AP2A2, DEDD2, ATG7, ITGAX, SLC35H1, ANKFY1, GDI1, MED12
Column: 41598_2022_20404_MOESM3_ESM.xlsx-switch-Unnamed_0
Caption: Firstly, SWIMmeR identified **2**  Supplementary Table 2

Genes (404): DHX16, UBA7, EXOC7, TYK2, CDK5RAP3, CUX1, EPN1, TRIM26, PIAS4, AHCYL1, HCK, BABAM2, RBM10, HELZ2, IL17RA, MYADM, TRIM21, TLN1, LILRB3, EP300, HK3, MGAT1, ANKFY1, GPR137, EIF4G1, ANPEP, IKBKG, CCDC97, CSF3R, TM9SF1, CBL, ANXA11, DOK3, GAA, RNF44, BICD2, F8A1, MED12, TBXAS1, SHKBP1, GLYR1, STK40, MYO18A, TMEM175, EGLN2, DYSF, NFAT5, SBNO2, CLK2, KIAA2013, INTS1, SEMA4D, WBP2, GLA, NCF4, ITGAM, SEMA4A, CRISPLD2, MAP4K2, SCAP, CTDNEP1, TP53I11, RHOG, IGF2R, TNFRSF1A, PLEKHM1, RELB, ACSS2, PSD4, UBALD2, GALK1, CFP, TUBGCP2, PTOV1, RBM42, STRN4, AP1M1, MKNK2, IMPDH1, COLGALT1, RXRA, AGTRAP, MARK2, POLR2A, OPRL1, COPG1, ZC3H3, DTX2, CYTH4, ATXN7L3, SLX4, PPM1M, RHBDD2, SULT1A3, ACIN1, G6PD, CASZ1, PRR14, PRRC2A, ALDH3B1, FAM53B, ACTR1A, SLC35H1, SLC9A1, ZSWIM8, MYBPC3, DOCK2, DCTN1, ZNF282, SH3BGRL3, RBCK1, APBB1IP, ELF4, FBXO46, SLC38A10, SBF1, ARID3B, MYO1F, SEMA4B, YIPF6, DVL3, MVP, COASY, SLC15A3, FCGRT, ARID3A, ITPK1, FHOD1, CCNI, CTNS, MICAL1, ACADVL, DYNC1H1, ACTN4, ADAR, LRWD1, CLEC16A, SELL, PARVG, UNC93B1, PGAP6, SNTB2, TTLL3, UBR4, CREBBP, TOM1, UPF1, ZNF692, MAST3, CSRNP1, PARP10, PI4KB, CAPN15, PLIN3, PNPLA2, STXBP2, RHBDF2, PCNX3, RBM23, SORL1, WDR1, RYBP, DEF6, PLPPR2, CNNM3, AKNA, WAS, PLCB2, MAP3K11, ENO1, CANT1, SMARCC2, TRPC4AP, SF3B4, SKIC2, TCIRG1, MYO9B, VPS37C, ADAM8, LMF2, APLP2, EHD1, RFNG, ABHD16A, CUEDC1, NLRP12, TAPBP, SERTAD1, USP32, TMEM131L, LPAR2, NCKAP5L, PPP1R18, CKAP4, FLOT2, SETDB1, ARHGEF2, VPS37B, FOXO3, ZNF385A, MYH9, RAC2, MBD6, PPP1R10, STK11IP, KIAA0513, FOXJ2, ITGA5, SRRM2, NLRP1, KATNB1, AP1G2, DENND1C, TIMP2, BANP, SLC16A5, RAB37, PAF1, HLA-B, TRIM41, TOP3A, UBA1, MTF1, CSNK1D, SUPT6H, GORASP1, PILRA, NDST2, EFHD2, IQSEC1, MAP4K4, RRBP1, STIM1, GBA1, VPS8, MRTFA, ARF1, TIMP1, ANKRD13D, PTPN6, RAB40C, NPEPL1, UNC13D, VPS39, POR, ITGAL, MNT, SETD1B, CFLAR, ATG16L2, STAT5A, ITGAX, KMT2E, PIGT, RNH1, RTL8C, NR1H2, DHX34, STAT3, MED15, VPS52, CTDSP1, SH3BP5L, GNS, PADI4, SELENON, XPO6, UNKL, FRAT1, GDI1, TNPO2, ACTN1, INTS3, AKAP13, FASN, TMEM184B, SP1, DUSP18, SLC44A2, NDE1, TMEM115, GDPD3, TMEM91, GPR108, TMUB2, SMAP2, TNK2, CERS2, REXO1, CDC42EP4, BCKDK, DAPK2, CORO7, PITPNM1, MFN2, COPA, VPS18, SIPA1, NXF1, KPNA6, MTMR14, ABTB1, CALCOCO1, GGA3, NBEAL2, SPATA2L, SERPINA1, FAM53C, AKT1, SRF, PRKD2, HGS, PRKCD, FERMT3, KCTD13, RIPOR1, ATG7, GMPPA, FLII, WHR1, JUND, ATP6V0A1, INPPL1, GMEB2, ATP6AP1, PHKA2, ZNFX1, ABHD4, NUCB1, FLOT1, UGGT1, STAT6, ZYG11B, FMNL1, GATAD2A, PNPLA6, CFL1, DNAJC5, RIC8A, CD14, DENND3, RNF24, SEC24C, SQSTM1, GLB1, GRN, SIGLEC5, RRP12, ATG2A, TALDO1, CHMP1A, PCNX1, MOB3A, PPP1R14B, GNAI2, PIK3CD, NLRX1, ARHGAP9, EML3, SLCO3A1, RNF31, PLXNB2, SAFB2, TBC1D20, ULK1, POU2F1, EXTL3, IDH3G, PTAFR, WWC3, TRIM11, ICAM3, RIPK3, HCLS1, PGD, MTMR3, CYBA, LAMP1, VCL, KIF21B, ARHGAP1, RERE, FSCN1, OTUB1, GAS7, KAT6A, LRCH4, STK10, DEDD2, TPP1, OSCAR, PLOD1, CLDN9, GATAD2B, APBA3, ITGB2, ZNF319, SLC27A3, CLN3, GAK, STAT5B, SSH2, RPS6KA1, GMIP
Column: 41598_2022_20404_MOESM3_ESM.xlsx-selection-Gene_name
Caption: Firstly, SWIMmeR identified **2**  Supplementary Table 2

Paper: PMC9546925
